Paper: PMC6122782
Source: Rummagene, which extracts columns of genes from supplementary tables. Genes are given as human symbols even where the study used another organism, and not in the table's order.

Column: pone.0203046.s001.docx-0-S1_Table_EGF_PDGF_signaling_pathway_PCR_Array_in_PDGF-BB-stimulated_IPAH-PASMCs_before_and_after_AS-1_treatment
Caption: showed that AS-1 down-regulated mitogen-activated protein kinase 3 (MAPK3) gene expression in PDGF-BB-stimulated IPAH-PASMCs (**S1 File**)  Human EGF/PDGF signaling pathway PCR Array in PDGF-BB-stimulated IPAH-PASMCs before and after AS-1 treatment.(DOCX)  Click here for additional data file
Genes (89): AKT2 BCL2 MAPK3 AKT1 PRKCA NFATC3 MAP3K2 ELK1 LTA MAPK10 RPS6KB1 GAPDH CASP3 CBL CSNK2B SRC STAT1 FN1 RASA1 RPL13A ARAF EGR1 RHOA PLAT ACTR2 FOXO3 HRAS TP53 EIF4E CHUK STAT5A BAD PLCG1 EGFR NRAS STAT3 CASP9 ATF1 CSNK2A1 DUSP1 HPRT1 EPS8 EGF ACTB CREB1 IKBKB MKNK1 FASLG MAP2K4 PIK3R2 ATF2 MAP2K1 NUP62 MAPK9 PIK3CA RPS6KA5 MAP2K7 PTEN HBEGF BCAR1 MAPK1 FOS NFKB1 PDGFA RAF1 PPP2CA PDPK1 DUSP6 BRAF GAB1 PIK3R1 GRB2 PDGFRA IL2 KRAS MAPK8 RAP1A CCND1 JUN PDGFB B2M GSK3B GSK3A NCK2 JAK1 MMP7 COL1A1 AKT3 SHC1
